Paper: PMC8932072
Source: Rummagene, which extracts columns of genes from supplementary tables. Genes are given as human symbols even where the study used another organism, and not in the table's order.

Column: 12885_2022_9380_MOESM1_ESM.docx-1-Genes
Caption: Five primary tumor samples of conventional pathological type and **1**  Additional file 1: Table 1. The canonical markersfor the 10 cell clusters in osteosarcoma tissues. Table 2. Eighty Five prognosticassociated ODRGs were selected out by univariate Cox regression analysis in theTARGET OS cohort. Fig. 1. Heat map of differentially expressed ODRGs in branches I and IIosteoclasts subsets
Genes (84): APOE, ATP2B1, BEX3, BRI3, CADM1, CALD1, CCL2, CD320, CENPW, CNN3, COL5A2, CPE, CRYBA2, DCN, DCUN1D5, EBPL, EEF1D, EFNA1, EI24, FBLN1, FCER1G, FDX1, FOLR2, G6PD, GADD45B, GADD45GIP1, GPX7, GRN, GYPC, ID2, IER2, IFITM3, IFT25, IL13RA2, INTS6, ISLR, LOXL1, MDK, MGST1, MINDY2, MS4A4A, MT1G, MYL9, NBDY, NOP58, NPC2, NREP, NUDT1, OLFML3, PANX3, PDZD11, PEF1, PMEPA1, PRKRA, PSMB2, PSMD10, PTMA, PTN, PTS, RPL10, RPL13A, RPL17, RPL35A, RPL36, RPL37A, RPS25, RPS27, RPS27A, S100A13, SDCBP, SERPINE2, SERPINH1, SLX9, ST3GAL4, TAGLN, TCEA3, TMEM119, TMEM126B, TPM1, TUBA1A, TUBB, TXNL4A, VAMP8, ZPR1
